Paper: PMC10097911 (part 4 of 4)
Source: Rummagene, which extracts columns of genes from supplementary tables. Genes are given as human symbols even where the study used another organism, and not in the table's order.

Column: Table1.XLSX-DGE_Late-RoundStds-Genes
Caption: Click here for additional data file
Genes (852): MS4A5, ATP5MC1, CLIP4, UPF3A, LRRFIP2, PRM3, SELENOW, RPS5, EHD1, SPATA7, FAM187B, PCBP2, FKBPL, RPL39L, SPMAP2L, LRRC9, UBE2J1, CRISP2, RPL4, H3-3B, MFSD11, TLE3, SWI5, CCNI, NR6A1, ARMC12, UBQLNL, AKIRIN1, PABIR3, UBQLN3, CSTL1, TMEM64, RNF139, TMEM53, ODF2, ANKRD61, NRDC, MAEL, GLT1D1, HBS1L, TMEM267, ZNF496, CENPM, PLAAT5, GOSR2, CABYR, NOL4L, PHLPP1, EVI5L, CCDC92, TMOD4, CPA5, MXI1, TNS1, NUDT9, PRDX6, SPACA9, HSBP1, QRICH2, WDR38, ODF4, TUBA8, LRRC46, OTUB2, HMGB4, MAEA, TMCO5A, SLC39A13, PPP1R11, KLHL10, SGMS1, GPAT4, SORD, CRIPT, ZNHIT2, RRAGC, CEP128, CABS1, FBXO30, EIF5B, PRSS55, STX8, SERINC3, IQCF3, ABHD17A, SOD1, PHF7, UBL4B, LPP, EIF4E2, CIB1, ATP5F1B, FABP12, FSCN3, ABL1, FTH1, PPM1D, ANKRD53, RPLP1, COX7A2, CFAP119, ASB8, ADCY10, NPTXR, DLGAP4, FAM217A, PEBP1, WWP2, MT-ND2, OSER1, POC1B, LDHA, APOE, BMI1, COX4I1, CDK16, OSBP2, HSPA4L, SOFU1, TMCC1, KNSTRN, MKRN1, FKBP4, GTPBP2, ACRBP, LEMD1, PTP4A3, PSMD8, HMOX2, GAB2, AGPAT3, BSG, GDE1, PMIS2, CIMIP2A, DNAJC18, LGALS1, HERPUD2, HOOK1, NDUFB8, CALM1, NDUFB7, FGFR1OP2, ITM2B, ACTB, RANGAP1, FIS1, TEX35, HSPA1L, CENPV, NEMP2, CANT1, VARS1, PLEC, MTFR1, DCUN1D1, USP15, PSMC2, HABP4, PSME3, RPL10L, RCC1, AMZ2, COMT, RNF181, ZFAND6, FAM161A, GATM, ATP5PO, CCT6B, ATAD1, TSGA10, MROH7, CTSL, MARCKSL1, ALDH3B2, EVA1C, GASK1B, DPH3, CAPNS1, FAM193A, PMFBP1, NDUFC1, TMEM247, GSTM2, SIN3B, EIF4E, MRPL52, TBATA, MRPL54, MSL1, WDR64, MBD2, EIF1, MIDN, AP3S1, PRKAR2A, PLPP1, SPSB3, CRAT, HK1, MAP1LC3A, EIF3H, TASP1, GSTT4, PLA2G2C, NAA60, DIABLO, CCDC181, BABAM1, TRMT1, ATP5MC3, MLLT11, GDI2, RNF19A, POLB, NECTIN3, YWHAE, MARCHF2, DNAJC7, ERGIC3, CSNK2A2IP, MFF, KIF9, ATP1A4, CCDC187, MICALL1, ATL3, TEX13A, KIF17, JPT1, CFL2, EYA4, RAB28, PIM1, AKAP1, TEKT1, TPI1, EFCAB6, LRRC56, RFX2, CEP170, CBY2, RSPH1, DNAJB14, CIMIP4, UQCRC1, CCER1, POLE3, GDPD1, CIMAP1B, PABPC1, SPAG4, CCDC54, LDHC, RPS15, TEX47, SLC35A5, TTLL13, PGAM2, AAMP, PROCA1, FEM1C, LRRC28, INPP5K, PRR22, NELFE, B4GALT2, REXO1, GALNTL5, MTX1, M1AP, ZFYVE1, ABHD4, DNAJC21, DNAJB9, FNDC8, UBB, HSPA2, BTBD1, TLE5, CALM3, GM2A, REEP6, OSGIN1, MORN5, ARL2BP, ANKEF1, CGNL1, PAFAH1B2, GARIN5A, SEC14L1, USP12, TSSK6, UQCRH, TTLL10, ACE, PGP, DESI1, FEN1, SACK1E, CCDC33, CHCHD3, PTDSS2, ROPN1L, PSMF1, MPC2, EPN1, WBP2NL, ERGIC2, SYCE2, MEIG1, SSX2IP, HSP90AB1, PTGDS, DYRK1B, RNF44, AGFG1, ACSL1, MACROD1, TIMP2, TNP2, SYCE1, ZCCHC13, PRR30, NUDT4, TEX2, MFAP3L, SPATA3, CHPT1, METTL22, HDGF, ARPC2, DDX5, DDI1, ARL4A, SPEM2, TUBA1C, ACTL7B, PRM2, USP44, PFKFB3, KCMF1, ALDOA, TOLLIP, MEA1, SPCS2, MRPL47, UBTD1, KIF2C, LRRC27, AKAP3, SMCP, SATL1, CFAP69, CDRT4, CEP295NL, PPM1J, BRI3BP, TXNDC8, ACSBG2, GARIN1A, PAPOLB, XRRA1, COPS9, RPL41, ASAP1, FAM229A, BPGM, CHCHD10, PPP4C, GTSF1L, TEKT2, PDZD8, SPZ1, SPEM1, AARS2, ENO1, GGNBP2, TBC1D20, NCKAP1L, PINK1, KIF2A, MT-ND1, ANAPC5, SNX3, TPGS2, PKIB, SQOR, TRIM17, MAPK6, BSDC1, BAG1, CD3D, ST6GALNAC2, VWA3B, H1-10, PHKG2, CDC14A, ABHD8, LELP1, TTC7A, USP1, TEX22, RPLP0, TCP11, VSIG1, EBAG9, BRAP, GGN, CUX1, CREM, STARD6, SERP1, GLRX2, NDFIP1, GUK1, SPINK2, PDPK1, NDUFAF3, GHITM, FAM78A, CDC34, RUNDC3A, CCDC70, CSNK1G2, SPATC1, H2AP, RAI14, LY6G6C, CDC50A, LIMK2, HINT1, RPS19, DHRS1, SPATA31F3, ISCA1, ATP1B3, GID4, DRAP1, PIAS2, CETN1, RETREG1, SMAP1, CARHSP1, RPL8, TEX46, OSBPL9, ACTG2, LRRC74A, LRRC1, AIF1, TBC1D21, GLUL, WDR13, ZDHHC4, CSNK1A1, PNPLA8, CLPB, UBE3B, LY6K, ARL13A, GAPDHS, SPATA18, MPRIP, CAMSAP1, UBE2D3, DNAJA4, DEUP1, SCCPDH, DCAF12, TAX1BP1, AKAP12, FXR1, CSNK2B, CAMK2N1, EDF1, EIF1B, TTBK1, FAM220A, UBXN6, TSSK3, ACTL9, OTUD3, MYL12A, SLC25A37, PKIG, BSPRY, GNAS, DNAJC15, GIT1, PCMT1, ADIPOR1, PCYT1A, ASB17, KIF2B, ZNRF4, ODC1, TESK1, IFT172, RMND1, SLAIN2, TSC22D4, RIMBP3, LRRC63, SYNJ2, ZFAND4, PDZK1, ST3GAL6, MAGED1, EFHD2, ATP5F1E, TMEM120A, EIF4G1, RIOK3, MANF, MORN3, LAMP1, SPPL2C, GSTM5, MTMR4, NRGN, GKAP1, PRDX4, SRXN1, EID3, COX8C, BZW1, KPNA6, STK33, TBC1D14, SNRPD1, STX11, COX6B2, LETM2, RNF38, AREL1, CCDC38, CTNNA3, CDKN1C, ZRANB1, GSG1, RIMKLB, LRRC57, STARD10, LYRM9, CFAP206, BAG5, EIF4H, ACTL7A, SH3KBP1, ELOF1, CLU, SPATA6, LARP1B, NUP50, FABP3, HERC4, EIF4G3, AQP11, NOL4, MS4A13, RNASEH2A, MICOS13, TMCO1, PLCZ1, HSDL2, CCSAP, IQCM, TRIR, SRPK1, TEX55, MROH2B, UBE2R2, TCFL5, ALDH1A1, SPATA25, IPO5, RHNO1, UBE2K, KIFAP3, PFN2, ENSA, OPTN, CHCHD2, MNMIP1, RPL18A, EFCAB9, AARD, NR1I4, CIMAP2, SAYSD1, TUBB4B, NT5C1B, GLRX3, CEP85L, RSPH10B, AVEN, ELOB, PPP1R36, TUSC2, DNAJB8, EIF5, CHL1, NASP, TSC22D1, RB1CC1, SH3RF2, NPHP1, DMRTB1, DZIP1, SMIM24, PLPP6, CDV3, PRKCQ, INTS6, ODF1, FBXO44, ATOSB, SIAH2, BAG6, RAD23B, LDHAL6B, NSUN7, LDHB, IQCF5, HIPK1, MAN1A2, PTP4A2, CATSPERD, CCDC136, FAM229B, ARHGEF2, ULK4, UFD1, LRRC18, TMSB4X, LIPE, UBXN11, SKP2, ZBBX, TSPAN6, MEX3D, OCEL1, AP3D1, SPA17, OSBPL10, UQCC2, SRRD, LPIN1, IZUMO2, TENT5C, CCT7, MYL4, DNAJB1, HERPUD1, LYPLA1, EIF5A, TTC24, LRRC8B, SAMD4A, MRPL51, DYDC2, INHA, UBP1, DYNLL1, PIGQ, SPATA19, PSMC3, PGAP2, PPP2R2B, ELOC, BRDT, TULP2, SMIM23, AXDND1, GFRA2, PPM1A, TSSK2, PHACTR1, EIF4G2, PHYHIPL, RNF138, CRIP2, SLC25A39, RABEPK, SLC30A4, PRKCD, CFAP36, LRRC51, NUDT18, GNPAT, USP50, NUP35, UBE2G2, SERF1A, PAQR9, SUFU, RPS14, RANBP9, EEF1D, NBR1, CLMN, DGAT2, ASB1, COQ10B, STPG3, ASNSD1, SPAG17, UQCRQ, COIL, EEF1G, UBC, HSPB9, DYM, NSUN4, RGS22, MARCHF11, TMEM60, RBM4B, GNB2, ATP8B3, TMEM248, PAFAH1B1, CREB3L4, FAM131B, CCDC89, CCDC91, RAB11FIP5, DNAJB4, VPS13A, NQO2, ABHD16B, DPYSL3, TMF1, MAP2K2, AGPAT2, FAM221B, ATP5F1A, YBX3, PEBP4, TMEM240, TRIM36, VASP, ACTN4, ACBD6, LUZP1, ENTR1, ATP8A2, PAIP2, FANK1, FSCB, MORN2, C1QTNF4, ISG20L2, PLEKHO2, AKAP4, OAZ3, VCF1, LMBR1L, TEX44, PLB1, EIF3B, N4BP2L2, CCDC186, PSMA6, CHCHD6, DGCR6, CLPX, MT-ND4, UBL5, AZIN2, GSTM1, MICAL3, NUP98, DPEP3, VASH2, ATXN3, KLHDC3, YBX1, ATP9B, SCLT1, STK35, SVIP, NUP153, ASRGL1, SRPK2, ABHD5, INSL6, EEF2, DGCR2, SPARC, RNF126, TMEM184A, PDXDC1, ADAM21, YPEL1, SPATA20, RRP1, ULK2, BCL2L14, GATAD1, ZFAND3, TEX48, MARCHF10, IRGC, MS4A14, NUPR2, EEF1A1, GARIN1B, LIMD2, ISYNA1, CYSTM1, FKBP1A, DNAJC4, TM9SF2, CUL3, SMG9, OGA, SPATA32, TES, RPS24, TLCD4, MED25, UBA52, FBXW5, ATP5IF1, SPMAP2, KNOP1, CST3, CCND3, TPPP2, COL22A1, SCAND1, MICOS10, EPB41L2, CERT1, TFAM, ZNHIT1, VDAC2, TXNDC2, TSACC, BPIFA3, CAST, KLHL28, LCN2, MIEN1, PPM1G, SH3GLB1, RAB22A, CDKL3, VIM
